Paper: PMC8463073 (part 1 of 2)
Gene lists read by software from the paper's tables and supplementary files (Rummagene). Names were converted to human gene symbols, whatever the organism studied; row order is not kept.

Column: elife-67964-supp2.xlsx-Taf7_K567_downstream-Table_of_genes_where_Taf7_and_Med26_are_categorized_as_binding_at_TSS_or_downstream_of_TSS
Caption: respect to Pol II levels in the indicated cell lines are given in the **Supplementary file 2**  Table of Taf7 and Med26 downstream and at transcription start site (TSS)
Genes (523): RAD51AP2, PPM1B, DEGS1, EMC4, ZNF280A, RPL23, PNP, TAF9, FBXO8, SDHD, GABPB1, NASP, NAMPT, COPA, ASCC3, ADAMTS3, WEE1, PRR3, TMEM267, OFD1, DNAJA1, SARAF, EIF4A1, MVD, HBA1, PAGR1, INTS4, UBALD2, WDR45, DNA2, H4C4, HBG2, RIMOC1, STAM, CKAP2, ELOC, AURKAIP1, TTC21B, PMF1, ZNF280C, GPBP1, SH3GLB1, PPWD1, SKA3, NCOA4, TMEM165, PSMB2, AP2B1, MKS1, TRIM24, HBG1, IQCB1, EIF1, ZNF878, H2AZ1, CASC3, NFU1, PPP1R15A, ECI2, FAM149B1, EXO1, C9orf78, ASF1A, TRIM59, ATG10, LENG8, ZNF830, PIM1, H2AC16, FASTKD4, CHD8, SRSF7, MDM4, H3C4, EEF1E1, TAGLN2, EPC1, BRD2, NDUFB3, RPAP3, H3C15, CCNB2, GUF1, INTS6, LDHB, SZT2, EMC3, PPDPF, SRGAP2B, FAM32A, MTFR1, SRP72, C6orf47, E4F1, PKN2, PPP4R3A, TRAFD1, SQSTM1, TMEM126A, ALG1, H4C15, SLBP, EPM2A, PDCD6IP, ATL2, SDC4, PPAT, NMU, MRPS18C, SKP1, ID1, DHX15, PPIB, RPS9, PEX12, H2BC8, CFAP210, CDC23, NOA1, COPE, SOAT1, COX6A1, PWP1, FUBP1, MRPL54, CREBZF, H4C1, HMGB2, TPK1, NFKBIA, C1orf53, GOSR1, UBE2Z, SNRNP70, ZNF497, H3C2, HECTD4, RAD50, WBP11, PRPF38B, RBX1, M6PR, MRPL16, THOC2, METTL9, MACROD1, ARHGAP11A, C3orf38, C15orf61, PEX6, COA6, NDUFA1, RBMX, PTCD2, EREG, ERN1, RHOB, ZNF789, MICU2, INTS5, INSIG1, GOPC, ZNF260, STX6, LSM2, H4C2, RPL6, ANKRD36, BCLAF1, H4C14, PNRC1, RHEB, GTF2H5, YWHAH, H2BC18, CEP350, KGD4, SLC20A1, H4C8, HES1, DDX39A, APEX1, TDG, H3C13, CD69, BTG1, PRP4K, TMED2, PSPH, BDP1, FEZ1, MRPS16, ZER1, AKAP8, ASNS, TGOLN2, SYCP2L, TFPI, HDLBP, TAF1B, H2AC14, ZSWIM7, COX8A, MTRFR, ZNF43, RPL7L1, H1-4, USO1, PKM, PPIG, SRD5A3, RAD51C, COX7C, MCM3AP, PCYT1A, SPRYD4, H2AC20, SKA2, UBE2T, NOLC1, LSM10, UBL7, RABGAP1L, RSL24D1, GMCL1, RUMY4, PRPF38A, PSMB4, KLHL18, DCUN1D5, DCXR, RING1, MTF1, CYTH2, H2AC12, DNTTIP2, H4C11, ZNF414, MAT2A, EFTUD2, TRAF4, AKIRIN2, EGLN3, GTF2A1, UBE2A, SPRY4, USP8, DAP3, ABHD14B, KCTD7, H1-3, COX14, RECQL5, H4C5, MRPL15, ATF7, DAB2, PLK4, COP1, EXOSC9, ORC5, CCT2, COIL, EED, MRPS24, BCAT2, BBLN, PCMT1, TM9SF4, SWSAP1, RBM48, SNRPD1, NSRP1, ZNF546, ZNF689, TUBA1C, EWSR1, TMSB4X, DHRS7B, SRSF9, ECT2, EIF2B4, COX6B1, WDR74, HBE1, BUD31, LUC7L3, ATP5MG, MRPL49, PARPBP, H1-2, RBM12B, METTL16, ESCO1, YAE1, SMIM15, UCHL5, MRPS35, VAPA, HSPA4, H2BC9, HSPA5, PMF1-BGLAP, RNF149, TFPT, ACCS, GTPBP4, NCBP3, ABI1, ZNF669, POC5, ARAF, ALDH9A1, TYK2, IQCH, TIMM50, SLC30A6, TAF15, CLHC1, PSMG4, RAB5B, CHCHD2, ACADM, DDI2, MSH5, SAR1B, RPS15A, MID1IP1, MRPL47, AIFM1, ZKSCAN3, HPS5, CYB5D2, CDC5L, NBEAL2, PRKAR2B, PNPT1, RPL24, FBXO5, TINF2, H4C12, CDK17, CENPH, OTUD3, JUN, TMEM68, ADSS2, RBBP6, GADD45B, H3-7, MCM7, GPN3, CCDC8, WDCP, EDEM3, GART, HBA2, TPT1, SRSF3, HCFC1, ZNF670, ZNF143, TXNRD1, MTR, TMX2, CDCA2, PFDN5, CSTF1, PSMD3, SELENOH, CDKN1B, KATNBL1, MRPS15, H3C10, SLC7A6OS, NRDC, SEC31A, ZNF184, ZHX1, PRAME, USP1, ZNF675, GTF3C6, PAPOLA, EGR1, RIDA, TADA3, EEF1A1, CANX, KPNA2, NGLY1, NCAPH2, EXOSC3, TPI1, GOLGA1, MRPL21, STARD5, RTN4, YWHAE, CCNK, MIOS, H2AC17, DDIT4, TECR, GCH1, CCDC61, ADPRS, RPS18, FASN, H1-5, LLPH, DDX59, THADA, RPL4, CCDC80, TOMM70, H2BC4, H3C7, ABT1, SESN2, PUM1, PSMD12, RCC1, JUND, H2AC13, YIPF3, C18orf21, B2M, COPB2, DMTF1, RPL22, UBR2, LRIG2, CCDC7, MTIF3, SNAI1, C12orf57, GNG5, ARMC8, ISOC2, ZWINT, UBB, ZNF680, ICE2, HSPA9, CHD2, HSD17B11, CDNF, CDC27, ATP1B3, SNRPG, CCDC116, CHAC1, COPZ1, SART1, RBM23, H3C12, MRPL45, CWC22, DUSP5, PDIA3, ACTL6A, ACTB, TIMM22, SRP9, TMEM209, H3C1, FTH1, NUSAP1, CCT5, INTS7, STIL, LUC7L, WSB1, DBF4, RPS23, AKIRIN1, ZNF391, RPL36AL, RWDD2B, WASF2, SEC22C, DLD, SLC25A36, NCDN, UFC1, MED24, SEPHS2, HSPH1, H2BC1, TP53, SYF2, PTPN4, ZSWIM3, SDF2, RPL41, H4C3, H2AC19, SBDS, MTF2, RANBP3, RALBP1, PANK4, MYL12B, KIAA1191, H2AC25, FIZ1, CSKMT, ZNF346, DNMT3B, YDJC, RSL1D1, ZNF681, ZNG1F, GADD45GIP1, PTAR1, FTSJ3, RPL39, TROAP, H2AC4, EIF4H, PRDX6, CDC25A

Column: elife-67964-supp2.xlsx-Taf7_K567_downstream-Unnamed_3
Caption: respect to Pol II levels in the indicated cell lines are given in the **Supplementary file 2**  Table of Taf7 and Med26 downstream and at transcription start site (TSS)
Genes (932): CD63, SMAGP, GABARAPL2, KIF23, MCM5, PLAU, ZNF93, MBTPS1, MIS18A, H3-4, SP9, AQP11, CPA1, FAM111A, SLC40A1, CCT3, GATAD2A, KIF21B, BPNT2, AP4S1, F11R, AKIP1, RXRB, PRPF39, AKR1E2, SART3, RPL19, SGK3, ATOH7, HHEX, DYNC2LI1, LRCH3, CZIB, SQLE, SLC25A30, COLGALT2, MRPL37, ECHDC3, PRF1, SLC6A9, ESYT2, CALML6, MAP10, NDUFA8, DAG1, RHEBL1, SEM1, ZNF215, FCN3, SLC30A2, DUSP22, STYX, ECPAS, IER2, C1orf56, XRCC5, POLB, IFT88, TMEM69, RAB8B, GPSM2, PLP2, FANCF, INTU, FAM184A, SPATA24, RDH11, CCDC93, REEP6, TPTEP2-CSNK1E, ZNF257, SLC25A41, MRPL19, SULT1A3, LRRC8E, NCEH1, NUDT13, FAM222B, NMRK1, APOBEC3B, PRXL2A, MXI1, ZNF222, RILPL2, OR7G1, GPC6, SLC22A23, TRIM45, MTPAP, PFDN6, BRCA1, RTN4IP1, TP53TG3D, ACSM3, MAP7, ZBTB17, DAPK3, ST7, ZC3HAV1, BAK1, NTAN1, RNF168, IRF2BP1, PRDM15, SPATS2L, UNG, ZNF844, MFSD6, TGIF2, POPDC3, POLA1, MYO1C, OTX1, RAB11B, ZNF160, ZNF845, PI4KA, ZNF69, SCRT2, ICA1L, ZNF217, TEX30, IKBIP, NCOA6, MOK, ACSL4, SLC35G2, HCFC1R1, ARSK, KISS1R, PA2G4, EZH1, SNU13, GHDC, ATP11B, LIN7C, CMTM6, CCDC88B, GLUD1, FCGR3B, PLTP, SEC24D, FLNA, AFG3L2, PRKN, ELL3, GRAMD1A, MAP4K5, ZC3H8, VPS36, XRCC3, KHNYN, CR2, USP25, NUB1, DLG1, FDFT1, SDHB, HMGN2, KYAT3, XPC, DHX37, KDM5B, COL1A1, ACSL1, DFFA, HPRT1, OR52D1, RBCK1, TSC22D2, CAND2, TBC1D23, ANLN, NF2, RHOV, TOP1MT, MBNL1, RSPH14, FUNDC1, PHF6, SNRPD2, PCGF1, HFE, MSRA, RASA3, NONO, NUMA1, ZNF20, PHF7, XPO5, NR1D2, OSTC, CSAG1, MAPK1IP1L, HLTF, VWDE, S100A11, FURIN, CAST, AK1, NFYA, SELENOS, KIF15, USP13, IMMP2L, DAPK1, PTMA, TM6SF1, PVR, RALGPS2, VRK1, CTHRC1, ZFP36L2, CEP152, TCN2, ZNF627, GOLGB1, BTBD8, POLR2I, PMVK, SLC37A4, ORAI3, SLC20A2, C6orf132, ELF3, DIAPH3, RNF10, CCAR1, KREMEN2, PLAAT2, LSM4, NPAS1, ETHE1, PITPNM1, NRBP1, TLCD1, PDCL3, UGT8, DCTN2, BTBD1, SPI1, SLC25A17, CYFIP1, ST13, PUS10, LYSMD2, PPP2R3C, VPS13C, ZNF480, KCTD13, SNX14, CLCN2, KDELR1, TPBGL, PLEKHJ1, SLC7A11, CRYBG2, TEAD4, RBMXL1, RPS6KC1, RP9, NCLN, CEBPB, AGPAT5, MLKL, ZBED8, RPP30, CKMT1B, OSBPL3, TGFBRAP1, SUMO1, SLC4A7, ZFX, PDCL, SLC5A3, SRM, NEK8, EXPH5, C7orf25, DNALI1, YPEL4, SEMA7A, HERC3, TTLL10, NOL4L, WDR76, PHLDB1, USP17L2, ARSB, ADCY10, ROM1, ANKRD26, LTV1, RASA1, DCDC2B, ZNF57, CCDC71, EML3, OBI1, ZNF280D, YIPF5, ALDH18A1, TXNDC2, HSD11B2, TBP, NAA60, COMMD7, ZNF32, STAM2, SRXN1, RNASEH2C, FSD1L, GLO1, RGCC, WASHC1, HYAL2, TRIP12, WNT9A, BTF3L4, PARP1, UPRT, IRGM, FBL, SLC25A39, FCRLB, CSRP1, CD2AP, PIK3CG, FHIT, EIF4G1, QSER1, ALMS1, UCK2, RHOC, SKAP2, DDOST, MANBA, ZNF638, HES3, PLD1, ATP6V1H, LRRC8D, RAB23, DNAL4, BOLA3, PLD6, CHIC1, E2F1, LENG1, DHRS1, PHLDB3, HMG20B, YBX1, NUF2, UVSSA, POMK, LGR4, CDK9, WBP1, DNAJC9, PALS1, MRPS7, FANCL, SH3BGR, RCN2, SH3BGRL3, ISY1, SWT1, CDKN1C, DIPK1B, PTPA, RGPD2, THAP1, ANXA2R, BORCS8, FAM120B, SPCS1, H3C3, DHX33, GFOD1, MED27, ZFPM2, HPN, USH1G, TECPR1, SRSF11, C16orf46, PSMD4, CMTR2, CILP2, CYP2R1, CERS2, IRF1, THAP8, SSR2, SSR4, SLC43A1, ATAD5, SLC25A5, PPP1R35, TMEM237, GOSR2, PTMS, CPLANE2, SAC3D1, TUBGCP5, RLIG1, PYGB, C3orf18, CEP70, PCK2, IL6R, TRIM14, STARD7, KLHL24, VWA1, AEN, SYT3, NME3, FNDC3B, METTL4, DNAJC10, SULT1A4, SIPA1L3, PDIA4, ALDOA, CCDC117, ATP2A3, TIMM44, CHUK, TJP1, TMEM59, MORF4L2, KLF2, PRPS1, NPAT, GAGE2A, SFXN1, HEATR1, HOXB2, NPHP3, SSC4D, PTBP1, MSMO1, ATF6B, NFIA, RNASEL, NFKBIB, RHOH, TMEM214, ISCA1, RNF183, ZSCAN31, IFRD1, GBA2, LGALS1, PRXL2C, RGS10, SLC2A3, TENT5A, MAFG, PSEN2, FAM171A2, SOX18, H3-5, ZNF780A, TSLIG2, CYB561, CRY1, PIM3, IFT70A, TMEM63B, BLVRB, RNF141, TUBGCP4, ITPKC, PIGH, SIRT6, WDR91, PSMG3, ATRX, ARL6IP4, ZNF700, DDR1, DCTD, UTP15, XPA, MAP1B, YTHDF1, MSANTD4, C5orf15, PIERCE1, POLRMT, MIER3, RBM6, BRAT1, UBL3, RNF103, RP2, ZFP36, POLR2G, PLEKHA5, TEX261, MAP1LC3B2, SANBR, SMYD4, L2HGDH, SPN, TMEM145, MBOAT7, ZFYVE1, YTHDC1, DCBLD1, SF1, CMC4, FAM234B, LAMP2, NDFIP2, XPO4, TAF11L6, ELOVL3, NR2C1, FANCE, DHRS12, ST6GALNAC1, SNRNP48, MCM3, CSNK1D, RAB3A, PLEKHM2, RFPL4B, QSOX2, VAMP5, MPLKIP, IL17RC, KATNAL1, ADIPOR1, BRMS1, SMUG1, MSRB2, TMEM115, TNFRSF10B, LMNA, OGFOD2, LYRM2, ARFGAP3, TES, KANK3, SOCS1, EIF3L, FER, ACOT9, ZNF316, KCNQ5, TBPL1, DNAJC22, SLC7A1, EID2B, LSM12, ERRFI1, CRISPLD2, HSPB9, CEP72, APOL4, CORO6, ARMC2, PABIR3, SNX33, IGFBP4, CHID1, CD99L2, ERCC6, PSME2, CAAP1, MORC3, RAD1, PPT2, BROX, MBD4, RNF126, ABCF1, CD82, CDCP1, CASP9, ZC3H11A, FPGT-TNNI3K, TLCD4, DIS3, NCK1, USB1, IGF1, TSNARE1, KBTBD6, RBM19, PCBP3, PSPC1, AGPAT3, GEMIN8, PGK2, CCDC138, CLCF1, DMWD, LMOD1, PPIA, PTP4A3, ATXN10, ZNF417, CCDC91, FGR, PRRC2C, HOXB4, TMOD2, CRYL1, PXMP4, USP51, ADGRE2, PHF3, ZNF580, ANKFY1, PIP5KL1, H1-6, CTU1, MMP9, NT5M, TARBP1, GNS, CD320, VCPKMT, DTNBP1, TFCP2, ADAM10, RAD21, CCDC28A, BTG3, HSF1, TXNL4B, LIN52, ANGPTL4, ALDH3B1, NCBP2, HSP90B1, TP53TG3, GPR108, EIF4EBP3, RAD54L, YPEL2, AQP1, ZNF665, SBF2, CBR4, B9D1, PLEKHA4, TAF11L8, HESX1, ZNF571, XPR1, PIEZO1, FBXL12, SDHAF3, SMTN, RHOA, TYROBP, APOBEC3D, METTL27, BTN3A1, GAD1, FPGT, BABAM2, CCRL2, CRK, OCIAD1, PLPPR2, ZNF771, MAP3K20, ZNF226, GAL, C1orf167, SHFL, CAMK1, SRR, NCBP1, BBX, KIF27, SPRY1, LONRF3, IFNAR2, LFNG, TSPAN12, PRELID3B, TFAP4, REXO2, QPRT, USP33, CCDC194, CPSF7, FAM13B, ACTR5, KAT7, NRF1, CCDC152, CLASP2, SEMA6B, SUB1, MAPRE1, STPG1, GIPR, GALNT6, BAZ1B, MRGPRE, MUTYH, HSD17B10, RNMT, PLEKHG4, SPDL1, STXBP4, ENDOG, COLGALT1, YWHAB, SLC41A1, ZNF552, NLN, CD151, GIN1, TSPAN32, CCDC15, NDUFS8, GPD1L, KRCC1, CD53, MCFD2, PDIA5, CIDEC, TBCA, MRPL28, ZNF839, PELI3, PARP12, TSC22D1, PXN, GTF2E2, GPRIN1, TBX19, CLIC2, SCGB1A1, PREB, TUBA4A, MSRB1, NR2F6, MED26, BCOR, PPOX, C2orf42, GALNT12, LY6E, UBE2G1, CDC42EP1, MCCC2, BACH2, NRIP1, PTCH2, GABPB2, MAN2A1, AGPAT1, PTGR3, TIGD7, UTP6, LPIN3, DUS3L, CCDC77, SUOX, ABHD16A, C1RL, AQP3, ATP6V0A1, SNIP1, MOB1B, KANSL3, POLR3K, ERICH1, PDCD2L, TRIOBP, CASP8, PDE6G, ABHD8, PPP1R7, HIGD1A, NUCLEOLIN, POLA2, PRMT1, RNF111, AHI1, NCOA2, SLC25A11, RALGDS, ABCA2, CAMKK2, HSPBP1, BCL7A, KIAA0753, TAPT1, MRPS6, TRIB3, CSTF2T, TMEM80, ZNF254, CKMT1A, LKAAEAR1, SEPHS1, MYL9, TMEM219, MINDY1, ERLIN2, HTATSF1, CT55, STRADB, C1orf116, ATP6V0E2, LRATD1, TRIM47, SCUBE3, KLF15, DNMT1, EFCAB11, KANK2, GEMIN2, PEX16, CASP3, PDHX, RAET1E, NETO2, CSTF2, ATP6V0E1, RFX5, YPEL5, CDK2AP1, RPRML, NANOS1, HMGCS1, HOXB9, CLDND1, POLD2, POLR2D, RPS6KB2, PIP4K2B, JKAMP, ACVR2B, OXA1L, MCM9, SUFU, DYM, RDH14, SERPINF1, PCGF5, ZNF473, ACTR10, FNBP1L, TMEM9, PRSS16, LAPTM4A, GAGE1, PXK, CMTM3, DDI2, TEAD2, TMED10, CNPPD1, RAD51D, SH2D3C, HES5, SMYD2, PCED1A, UBXN11, PAPSS1, WHAMM, PTBP2, FUCA1, MED13L, ATP6V0D1, GDF5, NOL3, ANKRD16, MRPL10, ATF3, UNC45A, NLRX1, COG7, PITPNM2, POLR2H, ARPP19, NFKBID, COQ10A, ZNF441, MECR, ZBTB47, RBBP7, SHOX2, CUEDC1, RIMBP3, PRKCB, SLF1, ACO2, ALG13, CDC123, CDC42EP4, ATP5F1C, RAN, TP53TG3C, SMS, PGLS, SMYD5, STAMBP, BRD8, F2RL3, KLHL7, ARMH3, TSACC, PLEKHO1, TMLHE, KRT19, H3C11, DCLRE1B, DUSP19, RNF224, ARHGEF39, TRIM58, LMO4, BAG2, TAF11L9, UBE2D1, FRAT1, FZD4, NUDC

Column: elife-67964-supp2.xlsx-Taf7_K567_downstream-Unnamed_6
Caption: respect to Pol II levels in the indicated cell lines are given in the **Supplementary file 2**  Table of Taf7 and Med26 downstream and at transcription start site (TSS)
Genes (1794): METTL25, UQCC5, SUPT20H, TMT1A, FKRP, HERPUD2, GRHPR, SSMEM1, RPL14, MCM4, TIMM13, PEAK1, TMEM230, SLC17A5, MRPL58, BORA, SNX18, ANKRD34A, CHURC1, GPATCH4, PRTFDC1, IRX5, ADGRG3, PDLIM7, THAP7, CHKB, UBE4A, BMS1, SMARCE1, ATP5F1B, CFAP57, MAP1LC3B, NISCH, MIA3, PIGA, ZFR, RAD9A, TRIR, FBXL18, SGF29, COA5, RPL36A-HNRNPH2, CENPE, CORO1A, TAF7, HSDL1, RPS27L, IGHMBP2, HROB, TRIM11, ATP5PD, PRPF19, SLC8B1, NAA25, NAA38, RPL23A, ABHD13, STAT1, GAPDH, SLC25A38, ZBTB43, VAMP8, PWP2, BZW2, ADCY7, MARCKSL1, STRADA, UNC79, MAZ, DHX16, SCLY, TRPM4, SFT2D1, MRPS10, LHFPL2, FN3K, HEXA, UQCC2, PSMD11, RPRD1A, SUCLG1, INHA, PRPF3, SSU72, TDP1, TAB1, FBXW2, PROSER2, MUS81, NSUN2, DCAF15, AMD1, BPNT1, UQCRFS1, PFDN1, TASOR, NDUFC2-KCTD14, DDX17, MIX23, ZFAND6, ELP1, DCUN1D1, NSMCE4A, JMJD1C, ARFGAP2, PRKAG1, CDC50A, TRAP1, RRP1, KIF5B, TMEM107, USF2, COPS3, NEK4, ZNF347, ATXN7L1, PELI1, PAK1IP1, NOP10, IFI27L1, FITM2, NPB, ZC3H12A, ATG14, DHX36, DIABLO, ZNF611, CDKAL1, NFYB, KRABD5, SIGMAR1, CYBA, SECISBP2, GNB1L, MEIOB, SIRT3, C17orf75, CSF3R, EXOC4, KBTBD2, MEF2A, ZNF142, FANCI, TAF6, UBE2W, VPS25, NDUFB9, GP1BB, CEP128, MANBAL, WDR13, C15orf40, ACIN1, FSAF1, DEPDC1B, NBPF4, ZNF622, TP53TG5, COX10, PHGDH, BSG, ZNF696, CDCA7, ZNF493, CCDC66, SLIRP, TRIM66, PSMB7, NOL9, ICAM4, DLX1, SNRPC, NEK9, EIF1AD, CRLS1, FAM241A, TMEM120A, ITGB5, ASAH1, ZNF451, TMEM14B, NFE2, CALM1, MED4, TTC32, YJEFN3, MRPL1, PMAIP1, ZBED8L, ITGB3BP, ZW10, FAM219B, COA7, LIG1, TCP1, STXBP3, POLI, RPS17, MFN2, ECH1, CFLAR, AP2A2, TNNT1, CDC42, RPSA, ZFYVE19, TATDN3, LZTR1, EPB41L2, GYPE, MNAT1, EBAG9, PMPCB, ODC1, CTNND1, PYM1, PTTG1, KCTD20, BRICD5, ZNF586, VWA7, COPS8, YIPF6, UQCRC1, DHX57, TSPAN10, HNRNPC, CLSPN, RPL21, FUCA2, MRPL44, MED20, GOLGA7, ELP4, DDB2, STK25, ACAA2, RNF32, GNPTG, UNC50, KLHL42, RNF6, SLX1B, PNKP, JADE1, HEYL, NUDT16L1, CCDC85B, SENP5, MRAP2, PIGU, ARHGAP4, RNF40, PFAS, HEMK1, AXDND1, ERGIC1, MRPS27, PPFIA1, SPSB3, ZNF674, NECAP2, ZMIZ2, HIF1AN, RPS5, LEO1, RNF7, POLD1, ZNF688, CAGE1, MRPL32, NDFIP1, UBE2B, NUDT22, PCNA, KEAP1, SLC19A2, CNIH4, INTS12, SSH2, TSR3, MRPL38, RETSAT, SLC18B1, RPS21, KCNN4, AFF1, RPL36A, MAGEF1, VWA8, RAB2A, SBNO1, GPCPD1, CCDC124, TEX38, RAD23B, RWDD2A, PGM3, TSPAN3, KATNA1, RBM15B, PPARGC1B, METAP1, SAAL1, ZNF420, ATG4C, GLB1L, GOLGA6L7, NKIRAS2, PHETA2, MRPL41, THOC1, GYPB, KIF14, VAC14, AGPAT4, SLC16A5, ZSWIM8, BTBD2, GADD45G, GPR85, NDUFAF4, ALDH5A1, AQP10, HIGD2A, ZDHHC7, EIF2D, ZNF197, CFAP298, C20orf96, BFAR, NDUFAF1, MIF, ZNF598, ASAH2B, CCDC97, GGT7, ACER2, RPL11, HSD17B6, B3GALT4, DHDDS, TBC1D14, COX18, NMNAT3, LSM1, TOMM22, ATL3, MOAP1, PBK, SF3A2, MCIDAS, ARMCX5, PMPCA, RBM8A, UPF1, PNPO, UBAC1, SASS6, PITRM1, FHOD1, FLYWCH1, ZNF777, H4C9, VPS39, ZC3H18, DDX1, RRP15, SSBP1, NUP205, MAML1, WDR24, SOCS6, ZNF519, HADH, LMLN, NDUFA7, TEX10, PTGER3, MFSD8, SLC39A14, ZMAT2, TRUB2, ACD, METTL3, GORASP2, NRBP2, ZKSCAN8, NUP107, RMND1, SIAE, GPN2, KBTBD4, PIP5K1C, MKI67, TBC1D13, MLH3, CBX4, ABI2, POR, SLC6A6, RNF4, RGS2, MAGEH1, RNF125, CPPED1, FKBP9, XRCC2, LACTBL1, RBM7, GEMIN7, ZNF852, AACS, NVL, TTK, ANAPC16, NCAPG2, MAPT, RPL31, RFC5, STX1A, DENND1B, CRTAP, GPX4, PRKAR1B, PDCD6, NKTR, HINT2, EMC10, EME2, DESI1, ARMC5, ZNF425, EIF4E, PEPD, NRBF2, ATN1, SLC38A10, CCDC43, TRAPPC4, MDP1, DCLRE1A, ANAPC10, TTI1, ATF6, SLC12A7, MRPL22, DEPDC1, ZNF746, CABLES2, WSCD2, DENR, TEX54, ATG4A, NEDD4, PSMG2, BICRA, TIMM8B, YWHAG, ACTR8, TOMM34, POLR2J2, GGA2, GMEB1, COMMD3, AHNAK, RRP8, PYCR2, GGCX, RSBN1L, ZBTB1, TAF8, ERCC6L2, STK35, CBX8, MRPL35, VDAC2, COL6A5, STK38, TPP2, PEX10, RPL17, CC2D1A, EMG1, TTC9B, PCIF1, NUP214, COPS7A, XYLB, SERF1A, C1orf74, TIMM17A, IRAK1, TMEM156, TBC1D19, SMN2, UBAC2, PDAP1, E2F6, H4C7, CAVIN1, TARDBP, MAP4K3, UBE2J1, STEAP1B, BBS7, APOM, SLC35A5, INO80B, RRAS2, DNAJC8, WASHC2C, DOLPP1, NDUFB1, CWF19L2, MED9, ACY1, ALG5, HMGB3, RMND5A, NFE2L3, DPM1, PAK2, POLE4, NAT9, RABIF, AZIN1, GLUL, AGPAT2, PRPF31, ZNF148, SSBP3, UNC13D, RAVER1, PRMT3, U2SURP, TONSL, ATAD2, PDXDC1, PFDN2, THRA, SYBU, DOLK, BBS1, IMPDH2, FAM53C, VGF, RNASE4, MAU2, ARV1, SENP7, GPATCH3, FICD, C14orf119, MRPL50, PCSK7, IFFO2, KLF1, ARHGAP18, UBE3B, RPA1, DSCC1, NR1H2, RNASEH1, WFDC3, GNL2, SMAD5, PDE3B, TMEM268, CTBS, VOPP1, SPTY2D1, GPAT3, DNM1, TOR1AIP1, DNAJC24, SLC2A8, RFXANK, ZNF165, ABHD3, ZBTB11, ST3GAL3, SBNO2, WAPL, CORO1C, UBR3, DCPH1, FAM227B, RHNO1, PCBD2, NR4A3, ASH2L, CRADD, ST6GALNAC6, UBE2V1, ZSCAN30, C1orf198, RHD, ANKZF1, CDC37, DEF6, LONP1, MPHOSPH8, FAM91A1, PGAP3, NBL1, FBXO21, NDUFAF7, ZNF813, GMPS, ZDHHC18, FEN1, SLC9B2, POLR2M, ASIC4, TIGD6, NUDT1, RPS25, TPGS1, LANCL2, CHCHD5, SLC35A2, ZNF485, TAX1BP3, AP1B1, SKIDA1, DDX6, COQ9, NDUFAF8, GSTO1, RAB12, SOD2, AGER, WDR47, MKNK1, HMBS, EEF2KMT, RBIS, PIAS2, FYRD1, PPP1CC, SPOPL, EPS8L3, ATF7IP2, TRUB1, MLST8, DCAF8, PTGR2, CLNS1A, RAD51B, HAUS5, DNAJC2, PRKAA1, HIC2, SLC37A3, LRCH4, SRSF6, OGDH, REPIN1, GNL3, LYRM1, TPRG1L, TRIB1, RBM22, RPL9, NGB, UBE2E1, NOP58, CWF19L1, SPMAP2L, CEP104, NMI, NFATC2IP, PCLAF, TZMP1, KLHL36, C6orf120, CTSA, RTL10, SEC62, ZDHHC17, MRPL33, IRAK4, SRRM1, FBXL8, EMC2, UNC119, FSIP1, RPS15, GGN, TTC4, FAABTP, PAIP1, FDX2, TRIM44, RMP64, CDCA4, SPECC1L, ZNF572, NOSIP, AASDH, FGFBP3, TBC1D15, FADD, PSMD13, BRCA2, RDX, ANXA1, RPL7A, SGSM3, MRPS28, XPO1, TTC28, DYRK3, UBA1, ZKSCAN1, TSC22D4, BUB1B, MELTF, HPF1, PTAFR, NBPF26, PRPSAP1, PRMT2, ZBTB45, ZNF557, CYB561D1, FXN, PDS5B, HJURP, LRRFIP2, GLOD4, ZXDC, MDM2, LMF1, CCND2, CCNG2, FANCD2, CEP76, POLR1A, ZNF384, SPIDR, PLK1, RANBP2, RANBP10, SOSTDC1, NRSN2, SPPL2A, PTP4A2, CAPZA1, NFKBIE, LRRC57, DNAJC3, VCL, DHX30, AHSP, COX4I1, GPHRA, MPV17, ANKHD1, PEX14, CLINT1, GYG1, ARMC7, GTF2F2, CHCHD10, CPQ, STXBP2, SLC25A33, RINT1, GFM1, EEF1G, GABPA, RRN3, ATG9A, HMOX2, PDSS2, PYCR3, NELFA, EIF2B3, DBI, ZNF512, BRME1, PSMC2, TMEM144, WDR48, NAT10, RAD23A, WBP2, DMAP1, UBXN7, RC3H2, ULK1, MTMR1, RRP1B, CD24, RABGGTB, NMRAL1, IGBP1, LAPTM4B, RPS16, GOLGA5, KIDINS220, SKA1, TBL2, KCTD3, GGA1, CENPO, HNRNPUL2, EPHX1, MRPL52, RPL37, INO80E, DGCR6, SMCO4, WRAP73, CDK5RAP1, RADIL, DLAT, CDK5R1, SPTA1, SUPT7L, TMEM87B, DTX2, ANKRD42, GBF1, TRMT2A, PREPL, KIF21A, ULBP2, SIRAL1, AFF4, SERF1B, SLC25A12, FAM3C, HEXD, HBB, USP47, LPIN1, SF3B6, ALG10B, ITM2B, OTUD7B, HBS1L, P4HA1, NKIRAS1, MAD2L1BP, JRK, GLB1L2, TRIP13, ZDHHC6, ADH5, LYN, LRSAM1, INTS8, APBA2, RAB7A, RPAP1, RAB43, WBP1L, ANKRD31, LRRCC1, NCOA5, TCHP, STX18, PIH1D2, MRPS12, CIAPIN1, HEXB, CEP120, ATP6V1D, TNPO2, SMIM14, TNFRSF21, ZNF486, COMMD1, FOXJ3, SCO1, SETD9, SLC45A4, DGCR6L, PSTPIP2, NQO2, MRPL42, ETAA1, LMBR1L, PARL, TAF3, TADA2A, KIF20B, ALAS1, ZC2HC1C, RBSN, C18orf32, DSTN, PHC3, IPO11, ACBD3, BPGM, SETDB1, CCDC106, CCDC59, DSG2, NGRN, SLMAP, IGF2BP3, DHPS, ALKBH1, PTCD3, LMAN2, NIPBL, METRNL, NDUFA5, WASHC2A, MICOS10-NBL1, ATG2A, RRAGA, DUS2, RPS19, KDM5C, FRMD8, MTDH, RALY, ESRRA, ATPAF1, WDR82, SEC61A1, STOML1, POGLUT3, TSFM, SLC35H1, USE1, GLMN, ZNF721, MOB1A, MRPL46, NR1H3, ZSCAN26, PPP1R37, RHCE, NUS1, SYDE2, TMEM242, UBXN4, ASPH, TSLIG3B, FANCG, LINC02210-CRHR1, TOMM6, NFAT5, PSMA2, MRPL39, OSGEPL1, MED28, RPS24, MED15, RAB32, CNOT4, AGO3, FGFR3, KNL1, UTP11, BLOC1S1, NEDD1, XRN1, RPS6KB1, HSPA14, DENND6B, NAE1, AATF, LBH, BRWD1, HAGHL, PPIF, C12orf60, CD2BP2, TOB2, OVCA2, PIK3R4, PTPN1, ZC3HC1, MED1, ERVK3-1, PDE8A, DNAJC16, MAP4, LSM11, DDX28, GTF3C2, CYREN, NDUFA12, AIF1, RRP7A, SHARPIN, RPGR, AHCYL1, BBS2, FAM162A, IWS1, GNB4, MRPL48, UPF2, PHKB, DCAF6, CRBN, MAP2K1, DCAF10, GPR107, GCFC2, XRRA1, HMGN3, LSM7, SPC24, COPS5, SEC22B, NPLOC4, POLR3GL, SETD4, AGK, IDH2, RPL37A, PPIH, TAF11, NMNAT1, TOP3B, ADD3, RANBP6, GPATCH11, IFT57, EI24, ARL15, ZBTB25, ARHGAP19, IER3, CENPC, GNPAT, HSPA1A, SCFD1, SF3B1, TBC1D22A, ENSA, PCNX4, CEP83, UBE4B, RHOT2, GSTCD, AKT1S1, TANGO6, TTC33, ARGLU1, RPLP1, FRG2C, LZTS2, UTP4, NUP188, IQCC, AKAP10, ESD, PLCB3, TERF2IP, AAMP, SYCE2, DENND6A, CTBP2, ZNF468, DUX4, SHKBP1, BABAM1, VBP1, HSPA4L, TMEM18, MYBL2, CHM, CLDN23, DAZAP2, MFHAS1, ANAPC13, MED17, DEDD, TRIP6, USP10, SNCG, MAPDA, L3MBTL2, SET, ZBTB4, KCNK5, RFC4, TAF12, PTEN, OTUD6B, FARP2, SUGP1, SMIM10, ZNF692, PSORS1C2, SMG9, DBR1, ZNF501, DHFR2, DGCR2, KPTN, C19orf81, STK11IP, RABEPK, RBM12, DBNL, LMNB2, TDRD7, POLDIP2, PLAGL1, SMIM26, C21orf91, POLR2E, TMEM126B, TTLL4, SELPLG, ERV3-1, ZDHHC14, SCAF4, C8orf76, MYO18B, LIAS, TAF5, RPRD1B, PNPLA2, AUNIP, HAUS2, SUMF1, VAPB, HACL2, PSMC3, MRPL36, CEP85L, DNTTIP1, CNOT7, ABITRAM, HEY2, BAMBI, POMP, UAP1, SPPL2B, SIRT7, MBLAC2, RPL32, LEMD3, NSMCE1, CKS2, ZNHIT2, MTFR2, OR4F21, LTAP1, IL2RG, PHKG2, RBM34, PPP2CB, KLHL17, IKBKE, PHTF2, TMEM51, ATP13A1, ETV4, VIM, DDHD2, TMEM38B, DCDC1, ZNF433, ING5, HMG20A, GOT2, NUFIP1, TMEM192, RCC2, TRPS1, UBL5, DDX24, DISP3, TATDN2, RHOBTB3, TATDN1, COPS2, CDC34, BTN1A1, SNX3, PTGFRN, ARMC1, POFUT4, POFUT3, BICRAL, B9D2, FBXO4, SLC48A1, ZNF205, DDX23, GLS, TADA1, VPS72, ZCCHC9, NUDT12, PROCR, NFATC1, PRMT5, VPS13B, YPEL3, GAL3ST4, RFWD3, TMEM128, ZNF251, MTRF1, CYC1, KCTD5, ACSS2, BOLA2, VPS33A, KLHDC1, PLS1, COA4, GNAI3, SCAP, NAGS, ELL, CLDN12, USP16, PLCG1, ATRIP, SPINK4, CPSF2, GPR161, NEK1, OGT, C4orf33, NUP42, PRKAB1, IER5L, SNRPE, MATCAP1, GDF9, EP300, HNRNPH3, SUCLG2, TP53BP1, ZNF2, CASP10, S100A1, APC, RTP3, RTN4RL2, SLC1A5, NFIC, USHBP1, ABHD12, UPF3A, CCDC121, URI1, MRPS34, TERF2, YEATS4, ACBD5, TMEM41A, AEBP2, ADGRF3, PSMA4, TNFRSF1A, KDM6B, CPEB4, CARD9, CHTF8, ASCC1, CNNM2, FAF1, TBL1X, C19orf47, TOR1A, FAAP24, LCMT2, RPS28, RPP25L, GFER, RPL18A, TSC1, TTC31, SEC24C, DNAAF8, CCP110, SMIM8, SNRPA1, GARIN5A, BTG2, GLA, TAMM41, REXO5, CACNA1F, PIAS1, DIMT1, LACTB2, HPGD, JAK1, DDX54, MTG1, ADGRV1, PCCB, AP4B1, GYPA, BRK1, PUF60, POFUT1, ELOA, EIF3M, ZNF408, COG2, IFITM1, GTF3C3, NOP53, CHAMP1, HSF2BP, CLK1, ITFG1, NANS, FH, ITPR2, HIRIP3, IL15RA, MAN2A2, SPA17, ATE1, ZWILCH, TIMM17B, ELOVL6, CEPT1, KNSTRN, PSMD8, MFAP1, ZNF490, PSMC4, CRYZ, OXNAD1, PCID2, CEP295, DNAI7, MYLIP, NSMCE3, BLTP3B, SURF4, NOM1, PPP1R8, C9orf40, TICAM1, IFT74, GSS, MTHFR, ZNF791, NFKBIZ, MRPL40, MDH1B, BMI1, MAP2K5, MTSS2, CS, ELK4, BORCS5, ZNF770, OTULIN, FAM234A, RB1, ACAP2, TJAP1, SMG8, TSTD3P, MAGEA2B, FLYWCH2, CCDC169, ASPM, SERBP1, ZNF621, EDC4, INTS10, ATXN7L3B, TMEM39A, PGBD1, ZNF808, PPP3CC, DDX11, GANAB, TRIM27, ITPA, ATP5MF, CENPQ, MED21, KIF9, EXOC5, KRI1, PEX2, CAPRIN1, CACYBP, ZNF24, ZCCHC3, PPP1R12A, RPL35, NDUFAF3, PARP16, HMGXB3, EXOC6, ZSCAN9, MRPL12, PRICKLE3, ICA1, CTF1, ARCN1, ETFRF1, GTF2A2, HES6, MTX2, TIPIN, MMADHC, NEURL2, BLZF1, TNFRSF8, NUP58, PSMD2, LSM5, STX5, COMMD9, JMJD4, PTER, MRPL13, NSL1, MLEC, LIN9, PIGBOS1, WDR26, ZNF429, EME1, DDAH2, DNAAF2, PLAGL2, CPEB3, SPCS2, TRIM25, NOD1, CDC6, UQCC1, ATOX1, RPS6, AZI2, CDR2L, ARRDC3, KEL, ETS2, CYP3A7, B4GALT4, FBXW8, EEF1AKMT2, AK3, JAGN1, ATR, UBIAD1, RAB5A, VAMP2, MRPL14, ATP5PF, SNW1, GSKIP, GPHN, NOS3, PIAS4, SMARCA5, RBM28, STYK1, TIPARP, PSMA5, LMTK2, POLK, TRA2B, STAG2, DEXI, FRS2, UBA3, VPS9D1, TWNK, SMARCD2, SNRPD3, CDC25C, H2BC3, PUS1, TMEM179B, DDX20, AKR1A1, TMEM50A, RRP36, TTC17, CHMP2A, DBT, TNKS2, FBF1, SLC15A4, TXNRD2, GFOD2, TMEM260, SFT2D3, ZNF207, PHF2, CTSH, CANT1, ALG14, GTF2H3, LEMD2, DEPP1, MRFAP1, DNAJB6, TMCC2, FEM1B, TOMM20, RBM14-RBM4, ZBTB9, PDE4DIP, SELENBP1, ARHGEF7, DRAM2, BEX4, GBA1, NAXE, SH2D3A, GNB1, USP21, CEBPZ, PPIL2, D2HGDH, TMEM147, MRPL20, CYP3A7-CYP3A51P, PFKP, ZNF33B, CEBPZOS, OTUB1, SLC4A1AP, DTWD2, DCAF12, CNKSR3, C5orf34, ARPC5, FASTKD2, NUDT19, CPNE3, CHMP6, FSCN1, QNG1, GMNN, CCPG1, UQCRC2, SNX12, FLOT2, AGO1, SNX6, MAP3K6, EXT2, EIF2B5, ZNF646, DBN1, SCML1, PPP1R14C, WDR53, PPP3R1, DRC5, BAG4, FAM133B, COTL1, DCTN4, KDELR3, HACE1, PTPN18, AP4E1, WDR33, SAGE1, IFT56, KIF13B, RNF19B, PIP4P2, SNX5, AFMID, VPS28, ZNF786, POGLUT2, PAPOLG, ZNF354B, TACO1, CCDC12, AP5S1, NAT14, DENND1A, UHRF2, OSBPL8, DCPS, EXOSC2, POM121C, EHMT2, NAGPA, MRE11, EIF5B, TMEM168, YTHDF2, KLHL20, PGLYRP4, HCCS, PRRC2B, SNRNP35, ZNF212, SNRK, STAU2, ADRB2, EXD3, SMAP1, RCE1, PON2, LYPLAL1, MISO1, WASHC5, TK1, NUP133, DNAJC4, EVI5, TMEM258, ZKSCAN4, BCCIP, DDB1, NDUFS6, PPM1H, DTWD1, ESCO2, NIPSNAP3B, MAFF, MANEAL, AKR1C1, SIRT4, CYCS, HNRNPA0, TENT5C, S1PR2, CSDE1, MPHOSPH9, LARP4B, SEC11A, THUMPD2, CTBP1, ZNF286A, IPO9, BUB1, CERS6, VPS4A, SEL1L3, DNAJC30, NFKBIL1, CTSC, MTMR10, CCDC6, POLR1E, RPS19BP1, RABL2A, MRPL4, RACK1, LCP2, ZNF121, RMND5B, SPOCD1, TKFC, RPL10A, ANP32E, HACD3, KTI12, ACAD10, MAEA, CYB5R1, NFXL1, CYP20A1, GPANK1, SMNDC1, DUSP1, TUBB2A, NDUFC2, CARD6, ANKLE1, SPG11, DCP1B, METTL8, APMAP, GPR137, RAB9A, RTF2, OGA, GPS2, ERMARD, EMC6, TMCO1, CTC1, DNAJC11, MTHFD1L, NDUFV2, MKRN2, NUP210, NAA50, RNF114, LRRC71, CR1L, LRRC58, HNRNPAB, NDUFAF5, PTDSS2, SETMAR, MSH6, SOS1, ILK, TEFM, LAGE3, SIKE1, NAF1, EXOC3, COPG1, ATP23, CROT, ZC3H15, SUDS3, PIH1D1, RFX1, SLC25A45, THUMPD3, UBXN1, ZNF14, SNAP23, ADD2, CYRIB, CCDC142, ALG10, RTN3, ZNF569, PRNP, ZNF195, TRPC1, GTSF1, PSMG1, SMDT1, PSMA3, LONP2, CDIPT, CPSF1, LAMB1, GNG8, PSMC1, CGRRF1, UHMK1, ECSIT, WDR25, MYBBP1A, PUDP, EIF2S1, NDUFA6, BAG3, MED31, TCF12, PIK3R3, PPA2, ZFC3H1, GDPGP1, ZCWPW1, RLIM, PSMD10, GRIPAP1, RBPJ, KLF9, ANKS6, AHCY, CCDC28B, CRPPA, RABEP1, GAK, ECI1, MCRS1, ZFYVE9, TXNDC15, CAD, THEMIS2, CATSPERG, CDK4, ATF5, SLC35B2, SIDT2, PPP5C, GAR1, CPNE7, SNRPB, ACOT13, HEATR3, PGRMC1, DUSP11, TPRN, HNRNPL
